Source: Rummagene, which extracts columns of genes from supplementary tables. Genes are given as human symbols even where the study used another organism, and not in the table's order.

Genes (465): ABT1, ACOT6, ACSF2, ACSL5, ACTA1, ACTRT3, ADAM9, ADAMTS19, ADAMTS3, ADCY3, ADD1, ADIPOR2, AIFM1, AIG1, ALDH2, AMFR, ANKRA2, ANKS3, APOBEC2, APPBP2, ARFRP1, ARHGAP17, ARHGAP18, ARHGAP30, ARHGAP35, ARL4A, ASB1, ASNS, ATG16L1, ATOH7, ATP2B4, ATP6V1C1, ATP6V1D, ATXN10, ATXN7L1, AURKA, AVEN, B3GAT3, B3GNT5, B4GALNT3, BCAR1, BCAR3, BCAT1, BCL2L1, BDNF, BFAR, BHLHE40, BMP6, BMP7, BRCC3, BTBD16, BTRC, C12orf76, C1GALT1, C1GALT1C1, C1S, C20orf144, C21orf91, C2CD2, CA2, CACNA1B, CAND1, CAPS, CBFA2T3, CCDC142, CCDC150, CCDC61, CCDC91, CCSER2, CCT4, CD276, CD34, CD44, CDADC1, CDH24, CDKL1, CDKN2B, CDYL, CEL, CEP41, CEP85L, CETN3, CHPF2, CIT, CLCN2, CLDN12, CLMB, CNIH2, CNOT2, COL28A1, COL2A1, COL4A3, COL9A1, CORO1A, COX10, CPE, CPN2, CPO, CTBS, CTSW, CYBRD1, DDIT4, DDX1, DENND6B, DHRS7, DLGAP3, DNAJB9, DSG2, DUSP12, DUSP2, DUSP6, DYNC2LI1, DYNLT3, EDIL3, EGFL7, EHD4, EIF3H, EIF4A2, EIF4E, EMP1, ENOX2, EPHX4, ERCC4, EVA1A, EXOC2, EXOC4, FADS1, FAM114A2, FAM186B, FAM229B, FAM3D, FAM9C, FBRSL1, FBXO15, FBXO36, FBXO38, FBXO9, FBXW9, FCER1G, FDFT1, FER, FGF7, FLOT2, FOXE1, FRAT2, FRK, GABARAPL1, GADD45A, GALK1, GALNS, GATAD1, GDF11, GGACT, GJB2, GLOD4, GLUL, GNB5, GOT1, GP6, GPAA1, GPR137B, GPR137C, GPT2, GREM1, GSC, GSS, GTF2H1, HACL1, HAS3, HCCS, HINT2, HLA-C, HMGCR, HNRNPM, HOXA9, IDNK, IFI6, IFNGR1, IKZF5, ILKAP, INHA, INO80, ITGA5, ITPR1, JMJD8, KLC1, KLF3, KLF4, KLHL42, KRIT1, KRT80, LCMT1, LCP1, LMBRD1, LPCAT4, LPIN1, LRRC45, LSS, LYRM4, LYRM7, MAL2, MAN2A2, MAP3K13, MAP4K4, MAPDA, MBNL2, MCAT, MCRS1, MED11, MED28, MEGF8, METTL4, MGST3, MID1, MIPOL1, MITF, MLH1, MOCS2, MON1B, MOSPD2, MRO, MRPL48, MRPS2, MSH4, MSL3B, MUTYH, MXI1, MYO1H, NAGK, NBR1, NCOA3, NCR1, NDOR1, NDRG3, NDUFAF1, NF2, NFAT5, NFS1, NICOL1, NLK, NMB, NPAS4, NPC1, NSRP1, NTAN1, NTMT1, NTN4, NTPCR, NUCB1, NUMBL, NUP160, NXNL2, OAF, OCIAD2, OGFR, OPN3, OPRL1, OR51E2, OSBPL2, OSTF1, OXTR, PAAF1, PABPC5, PATE2, PCCA, PCIF1, PCMT1, PCMTD2, PCOLCE2, PCSK1N, PEMT, PHF14, PI4KB, PIGT, PIWIL4, PKD2, PKIG, PLA2G6, PLD3, PLSCR4, PMEPA1, PNPLA8, POPDC3, PPIC, PPM1G, PPP2R1B, PPP5C, PRKAA1, PRKAG1, PSD3, PSMB8, PTBP2, PTCHD3, PTGES3L-AARSD1, PTHLH, PTPN14, PURB, PWWP2A, PXMP4, QDPR, QRFP, RAB22A, RAB27B, RAB4A, RAB6A, RAI1, RAI14, RAMP1, RBM23, RBPMS, RCAN1, RELB, RHBDF1, RHBDL2, RHOQ, RINT1, RNF130, RNFT1, RPL5, RPP25L, RPP40, RPS27A, RPS28, RRN3, RTN3, SAMSN1, SBDS, SCARF1, SDC4, SEC14L4, SEC22A, SEC22C, SERGEF, SERPINE2, SESN1, SETD4, SH3BGRL, SIM2, SIN3B, SIX4, SLC12A6, SLC16A3, SLC25A4, SLC26A2, SLC34A3, SLC39A10, SLC44A1, SLCO4A1, SLFNL1, SMAD1, SMS, SMUG1, SNRPB, SNRPG, SNTB2, SNX10, SORT1, SP4, SPANXN1, SPCS2, SPCS3, SPOP, SPRYD3, SQLE, SRP72, SRR, SSH2, ST3GAL1, ST7L, STAP2, STEAP2, STK17A, STK3, STX7, SYT9, TAF4B, TAOK3, TARM1, TAX1BP3, TBC1D23, TBC1D5, TBC1D7, TBCD, TBX20, TBXAS1, TCAIM, TCEAL1, TCERG1, TCF23, TES, TFPI2, THUMPD1, TLR10, TLR3, TMEM106B, TMEM175, TMEM184A, TMEM223, TMEM25, TMEM51, TMEM59L, TMSB15A, TMSB4Y, TNFRSF1A, TNIP1, TP53BP2, TRIB3, TRIP12, TRMT5, TRNP1, TRPV6, TSC22D1, TSC22D3, TSPAN1, TSPAN31, TSPAN6, TSTD2, TTC1, TTC7A, TUBG2, UBE2J1, UBTD1, UBTD2, UFM1, UGT8, ULBP2, VEPH1, VIPAS39, VPS13A, VPS28, VSTM4, WASF1, WDFY2, WLS, XIRP2, YIPF2, YPEL5, YTHDC2, YTHDF1, ZBP1, ZDHHC7, ZFYVE16, ZMPSTE24, ZNF100, ZNF2, ZNF273, ZNF396, ZNF432, ZNF438, ZNF445, ZNF460, ZNF486, ZNF493, ZNF572, ZNF594, ZNF614, ZNF644, ZNF726, ZNF740, ZNF766, ZNF787, ZNF804A, ZSCAN30, ZSWIM7, ZYX
Column: 42003_2025_7959_MOESM5_ESM.xlsx-GSE140440_res_info-names

Genes (691): A1BG, ABCB4, ABCC3, ABCF2, ABHD11, ABR, ADAM10, ADAM12, ADAM15, ADAMTS1, ADCY5, ADPRH, ADRM1, AFAP1L2, AFMID, AGPAT5, AHCTF1, AHSA1, AK3, AK8, ALG1L2, ALYREF, AMD1, ANAPC5, ANKFN1, ANKRD26, ANKRD40, ANKUB1, APBB1, API5, APOD, APOOL, AQR, ARG1, ARHGAP1, ARHGAP26, ARHGDIA, ARL1, ARMC10, ATAD2, ATP10B, ATP6V0B, AUNIP, AWAT2, B4GALT3, BOD1L2, BRK1, BRWD1, BRWD3, BTBD8, BTNL9, C11orf24, C18orf21, C1orf174, C1orf56, C3AR1, C4BPB, CAD, CAP1, CAPZB, CARD10, CASQ2, CBX1, CCDC120, CCDC146, CCDC34, CCDC74B, CCDC85B, CCNA2, CCNE2, CCR7, CD14, CD151, CD164, CD300E, CDC20, CDC23, CDC25C, CDC34, CDC37L1, CDC42BPB, CDC45, CDC6, CDCA5, CDCA8, CDH18, CDH6, CDK11B, CDKN2C, CDT1, CEACAM1, CEBPZ, CENPE, CENPI, CENPL, CENPM, CFL2, CGGBP1, CHCHD1, CHN2, CHP1, CHRNA4, CHST6, CISD1, CISD3, CLEC2A, CLPTM1L, CNOT4, CNRIP1, COBL, COIL, COMMD9, COPS3, COPS7B, COPZ1, COX7A2L, CRLS1, CRTC3, CSGALNACT1, CSNK1D, CSTB, CTPS1, CTR9, CUL2, CUL3, CYB561, CYB561D1, CYB561D2, CYGB, CYSTM1, DAG1, DBP, DCAF4, DCST1, DCXR, DDX24, DDX3X, DDX46, DDX55, DDX60, DEGS2, DET1, DFFA, DHX15, DLGAP5, DLX5, DMD, DNA2, DNAH5, DNAJB1, DNAJC2, DNTTIP2, DOK1, DPP9, DSCC1, DTL, DUS1L, DUT, DZANK1, EBP, EEF1A2, EEF1D, EFTUD2, EIF1, EIF2B1, EIF2B5, EIF2D, EIF3B, EIF3G, EIF3J, EIF3M, EIF4G2, EIF5B, ELAVL1, ELP2, EMC6, EML3, EPHB2, ERGIC1, ERGIC2, ERVFRD-1, ESRRG, ETF1, ETFA, ETFB, ETV4, EVC, EXO1, EXOC8, EXOSC6, EYA1, EZH2, FAAH2, FAM186A, FAM227B, FAM53C, FANCA, FAR1, FARSA, FARSB, FAU, FAXC, FCGR3A, FEZF1, FHIT, FIBCD1, FICD, FIGNL1, FLYWCH1, FMN1, FNBP4, FOCAD, FOXA1, FPR1, FTSJ3, FXR1, GATM, GCHFR, GDF5, GEMIN5, GGA2, GGH, GGT7, GIMAP6, GIT2, GLO1, GLRA1, GLRX5, GLS2, GLTP, GPA33, GPATCH4, GRIK2, GRK5, GRWD1, GTSE1, GULP1, HAAO, HAUS1, HAUS6, HAUS8, HDAC1, HDAC4, HDGF, HES4, HHIP, HK1, HLA-DQB1, HLA-DRB5, HMGB3, HMGN5, HNRNPH1, HPS3, HRAS, HRK, HSD11B2, HSD17B10, HSD17B12, HSP90AA1, HSPA1B, HSPA4L, HSPA8, HSPB8, HTATSF1, HTR6, HUNK, IDUA, IGFLR1, IGSF3, IL15RA, IL17D, IL17RE, IL20RA, IL27RA, ILF2, ILF3, IMPA1, IMPA2, IMPDH1, IMPDH2, INPP5B, INSRR, IPO7, IQGAP1, IRAK3, IRF3, IRX5, ISG20L2, ITGB1, ITPA, IWS1, JAKMIP3, JMJD4, JOSD2, JUNB, KCNAB1, KCNN3, KCTD3, KDM6B, KDR, KIF15, KIF18A, KIF22, KIF2C, KIF5B, KLF10, KLF14, KLHL27, KLHL8, KNTC1, KPNA6, KRI1, KRTCAP2, LAPTM4A, LAS1L, LGI2, LHFPL2, LIG1, LMAN2L, LMCD1, LMO3, LMOD1, LONRF2, LRFN3, LRIG1, LRPPRC, LRRC14, LRRC36, LRRC59, LTA, LTF, LYSMD1, LZTS1, MAP4, MAP4K1, MAPK12, MAPK3, MARK1, MASTL, MAT2A, MB21D2, MCF2L2, MCM10, MCM4, MCM7, MDK, MED8, MEI1, MERTK, METTL17, MFAP3L, MFSD12, MINK1, MIS18BP1, MLANA, MLEC, MND1, MOBP, MPHOSPH8, MRPL20, MRPL22, MRPL3, MRPL36, MRPL55, MRPS23, MRPS33, MSH6, MYBL2, MYLK2, MYO1B, MYO5B, MYOM1, MZT2A, NAA15, NASP, NAT10, NAV1, NCAPG, NEFL, NEIL3, NEUROG2, NFIC, NKD2, NME9, NOC2L, NOL11, NOL8, NOP2, NOP56, NOVA1, NOXRED1, NPHS1, NPNT, NPTXR, NR2F6, NR5A2, NRP1, NSUN5, NT5M, NTN5, NTS, NUFIP1, NUP107, NUP205, NUP98, NXT1, ORC2, ORC6, OSBPL7, PACSIN3, PALLD, PARD3, PARD3B, PARP8, PARPBP, PAX3, PBDC1, PBK, PBX2, PCDHB9, PDE1C, PDE4C, PDSS1, PDXK, PEBP1, PFDN2, PHC3, PHF5A, PIGP, PIGQ, PIK3AP1, PIN1, PIP4K2A, PLAC8L1, PLK2, PMEL, PNISR, POLR2L, PON2, POP5, POP7, POU3F2, PPARA, PPP1R13L, PPP1R3G, PPP4R1, PQBP1, PRC1, PRCC, PROKR1, PRPS2, PRR4, PRTFDC1, PSMA7, PSMB3, PSMC3, PSMC6, PSMD11, PSMD13, PSMD4, PSORS1C2, PSRC1, PTGES3, PTP4A1, PTPN1, PTPN11, PUS7, QSER1, RAB18, RAD18, RAD51, RANBP1, RANBP6, RBBP7, RBM17, RBM44, RBP7, RD3, RELT, RFC3, RGS9, RHBG, RHEB, RHOBTB3, RHOD, RHOF, RIC8A, RIC8B, RIMS4, RNF144A, RNF213, RNH1, RNPEP, ROBO4, RORA, RPL22L1, RPL27A, RPL3, RPL35A, RPL38, RPP30, RPS29, RPS6, RPUSD3, RRM1, RRP15, RRP36, RRS1, RSRC2, RUNX1T1, SAFB2, SAMD1, SAMD5, SAR1A, SART3, SCAF11, SDS, SEC11A, SEC23A, SEC24B, SEC61A1, SEC62, SERINC3, SETMAR, SF3B2, SFT2D2, SFTPD, SGK1, SH2D4A, SHC1, SHCBP1, SHOX2, SHQ1, SIK3, SIX3, SKA1, SKIL, SKP1, SLC13A3, SLC22A17, SLC22A5, SLC25A19, SLC2A12, SLC2A8, SLC30A3, SLC39A3, SLC3A2, SLC44A5, SLC45A1, SLC46A2, SLC47A1, SLC52A3, SLC6A8, SLC7A6OS, SLIRP, SMARCA4, SMARCA5, SMC4, SMIM15, SMTNL2, SMU1, SNAPC3, SNRPC, SNRPD2, SNX3, SOCS4, SOX5, SPINK5, SPMIP6, SPNS3, SPTBN4, SPTY2D1, SREK1, SRGAP2, SRP68, SRRM1, STMN3, STRA6, SUCLA2, SUDS3, SYN2, SYT13, SYT17, SZRD1, TACC1, TAF11, TAF7L, TAS2R39, TBX6, TCF7L1, TCOF1, TDG, TEAD1, TECPR1, TECPR2, TENM1, TFB2M, TGM4, THAP3, TIMCC, TIMM8A, TK1, TMED3, TMEM177, TMEM253, TMOD2, TMT1B, TMUB1, TMX1, TNFRSF18, TNFSF13B, TNNC1, TOR3A, TOX4, TPMT, TRAM1, TREM1, TRHDE, TRIM2, TROAP, TSPAN18, TSSC4, TTC9, TTK, TTYH3, TUBA1B, TUBA1C, TUBA4A, TUBB2A, TUBD1, TUBGCP4, TXNL4A, TXNRD1, TYW3, UBAP2, UBE2L6, UBE2O, UBE2Z, UCK2, UNC5B, UPK2, UQCRQ, USP48, USP9Y, UTP18, UTP23, UXT, VAMP8, VLDLR, VNN1, VTI1B, WAC, WDHD1, WNK3, XPO4, XPO7, YME1L1, YRDC, YTHDF2, ZBTB47, ZCCHC18, ZFHX4, ZFR, ZHX2, ZKSCAN7, ZNF124, ZNF180, ZNF207, ZNF219, ZNF233, ZNF239, ZNF248, ZNF28, ZNF284, ZNF32, ZNF418, ZNF44, ZNF480, ZNF512B, ZNF514, ZNF516, ZNF566, ZNF608, ZNF629, ZNF677, ZNF711, ZNF732, ZNF79, ZNF793, ZNF827, ZPBP2
Column: 42003_2025_7959_MOESM5_ESM.xlsx-GSE140440_sen_info-names

Paper: PMC11958800
